Gene lists read by software from the paper's tables and supplementary files (Rummagene). Names were converted to human gene symbols, whatever the organism studied; row order is not kept.

Genes (195): AIFM2, AK9, AKT1, AKT2, AKT3, ALDOA, ALOX15, ARHGDIA, ASB1, ASCL1, ASPSCR1, ATF1, ATF2, AURKB, AXIN1, BACH1, BAD, BRD8, BRDT, BRSK1, C1orf216, CCDC33, CCM2, CCNA1, CCNA2, CFAP410, CHI3L1, CHIC2, CHN1, CHST4, CSRNP1, CSTB, CT45A1, CT47A1, DGUOK, DKK1, DKKL1, DLX1, FAM50B, FANCC, FANCG, FAP, FAS, FASTK, FASTKD1, FATE1, FBXO9, FEN1, FES, FGF1, FGF13, FGFR1, FGFR2, FH, FIP1L1, FKBP1B, FKBP3, FKBP5, FLCN, FLI1, FLT1, FMNL2, FMR1NB, FN3K, FOLH1, FOS, FOSL1, FOSL2, FOXA3, FOXI1, FOXN2, FOXR2, FOXS1, FRK, FSCN1, GATD3, GET3, HAGH, IHO1, MIF, MITF, MKNK1, MKNK2, MLANA, MLF1, MLH1, MLKL, MLLT11, MLLT3, MLLT6, MLPH, MLX, MMP11, MMP14, MMP2, MMP24, MNAT1, MNDA, MOB3A, MORC1, MPP1, MPP3, MPZL2, MRPL45, MRPL55, MRPS26, MRPS30, MRTO4, MSC, MSH2, MSLN, MSN, MTCP1, MTERF1, MTMR2, MTO1, MUSK, MUTYH, MX1, MX2, MYBL2, NAP1L3, NTPCR, PALS1, PQBP1, PRKCI, PRKCZ, PSMB10, PSMB3, PXK, RAB38, RALBP1, RHOB, RHOH, RHOT2, RPA2, RPL10, RPL10A, RPL30, RPL31, RPS6KB2, RPS6KL1, RTF2, SAV1, SBDS, SDCCAG8, SDHB, SDHC, SGK2, SGK3, SGO1, SLCO6A1, SMAD2, SMAD4, SOCS5, SOCS6, SPARC, SPARCL1, SSB, SSBP4, STAM, STAM2, STK26, STK32B, STK32C, SYCP1, SYK, TAOK3, TARDBP, TCEAL1, TDRD3, TDRKH, TGFBR2, TKT, TNFAIP6, TOLLIP, TPI1, TRAF1, TSC22D4, TTK, TYMS, UCKL1, ULK2, VDR, VEGFD, WDR45B, YARS1, ZKSCAN1, ZMAT3, ZNF174, ZNF207, ZNF37A, ZNF45, ZSCAN12, ZSCAN31
Column: medi-97-e9713-s001.docx-1-Supplementary_Table_2_List_of_Protein_Markers_pg_1_of_5
Caption: Supplemental Digital Content

Genes (195): AIFM1, AK9, AKT1, AKT2, AKT3, ALDOA, ARHGDIA, ARX, ASB1, ASCL1, ASPSCR1, ATF1, AURKA, AURKB, AXIN1, BACH1, BRD3, BRD8, BRDT, BRSK1, C1orf174, C1orf216, CCDC110, CCDC33, CCM2, CCNA1, CFAP410, CHEK2, CHI3L1, CHIC2, CHN1, CSRNP1, CST4, CSTB, CT45A1, CT47A1, DGKA, DGUOK, DKK1, DKKL1, FAM50B, FANCC, FANCG, FAP, FAS, FASTK, FASTKD1, FATE1, FBXO9, FEN1, FES, FGF1, FGF13, FGFR1, FGFR2, FH, FIP1L1, FKBP1B, FKBP3, FKBP5, FLCN, FLI1, FLT1, FMNL2, FMR1NB, FN3K, FOLH1, FOS, FOSL1, FOSL2, FOXA3, FOXI1, FOXN2, FOXR2, FOXS1, FRK, FSCN1, FTH1, GET3, IHO1, MIF, MITF, MKNK1, MKNK2, MLANA, MLF1, MLH1, MLKL, MLLT11, MLLT3, MLLT6, MLPH, MLX, MMP11, MMP14, MMP2, MMP24, MNAT1, MNDA, MOB3A, MORC1, MPP1, MPP3, MPZL2, MRPL45, MRPL55, MRPS26, MRPS30, MRTO4, MSC, MSH2, MSLN, MSN, MTCP1, MTERF1, MTMR2, MTO1, MUSK, MUTYH, MX1, MX2, MYBL2, NAP1L3, NTPCR, PALS1, PRKCI, PSMB10, PTTG1IP, PXK, PYGO2, RALBP1, RHOB, RHOH, RPA2, RPL10, RPL30, RPL31, RPS6KB1, RPS6KB2, RPS6KL1, RTF2, SART3, SAV1, SBDS, SDCCAG8, SDHB, SDHC, SGK2, SGK3, SGO1, SLCO6A1, SMAD2, SMAD4, SOCS5, SOCS6, SPARC, SPARCL1, SSB, SSBP4, STAM, STAM2, STK26, STK32B, STK32C, STK33, SYCP1, SYK, TAOK3, TARDBP, TCEAL1, TDRD3, TDRKH, TGFBR2, TKT, TNFAIP6, TOLLIP, TPI1, TRAF1, TSC22D4, TTK, TYMS, UCKL1, ULK2, VDR, VEGFD, WDR45B, YARS1, ZKSCAN1, ZMAT3, ZNF174, ZNF207, ZNF37A, ZNF45, ZSCAN12, ZSCAN31
Column: medi-97-e9713-s001.docx-1-Supplementary_Table_2_List_of_Protein_Markers_pg_1_of_5_1
Caption: Supplemental Digital Content

Genes (192): AIF1, AK9, AKT1, AKT2, AKT3, ARHGDIA, ARRB1, ARX, ASB1, ASCL1, ASPSCR1, ATXN3, AURKA, AURKB, AXIN1, BRD2, BRD3, BRD8, BRDT, BRSK1, C1D, C1orf174, C1orf216, CBX5, CCDC110, CCDC33, CCM2, CHEK1, CHEK2, CHI3L1, CHIC2, CSNK2A2, CSRNP1, CST4, CSTB, CT45A1, DFFA, DGKA, DGUOK, DKK1, ENTR1, FAM50B, FANCC, FANCG, FAP, FAS, FASTK, FASTKD1, FATE1, FBXO9, FEN1, FES, FGF1, FGF13, FGFR1, FGFR2, FH, FIP1L1, FKBP1B, FKBP3, FKBP5, FLCN, FLI1, FLT1, FMNL2, FMR1NB, FN3K, FOLH1, FOS, FOSL1, FOSL2, FOXA3, FOXI1, FOXN2, FOXR2, FOXS1, FRK, FSCN1, FTH1, GET3, IHO1, MIF, MITF, MKNK1, MKNK2, MLANA, MLF1, MLH1, MLKL, MLLT11, MLLT3, MLLT6, MLPH, MLX, MMP11, MMP14, MMP2, MMP24, MNAT1, MNDA, MOB3A, MORC1, MPP1, MPP3, MPZL2, MRPL45, MRPL55, MRPS26, MRPS30, MRTO4, MSC, MSH2, MSLN, MSN, MTCP1, MTERF1, MTMR2, MTO1, MUSK, MUTYH, MX1, MX2, MYBL2, NAP1L3, NTPCR, PALS1, POMK, PRKCH, PRKCI, PSMA6, PSMB10, PTTG1IP, PYGO2, RHOA, RHOB, RHOH, RORC, RPA2, RPL10, RPL30, RPS6KB1, RPS6KB2, RTF2, SART3, SAV1, SDCCAG8, SDHB, SGK2, SGK3, SLC25A6, SLCO6A1, SMAD2, SOCS3, SOCS5, SPANXN4, SPARC, SS18L1, SSB, SSX7, STAM, STK26, STK32A, STK32B, STK33, SYCE1, SYCP1, TAGLN, TAOK3, TCEAL1, TDRD1, TDRD3, TFG, TNFAIP6, TPI1, TRIM32, TSSK2, TWF2, UBE2I, ULK2, UTP14A, VDR, VEGFD, VPS4A, WDR45B, XAGE2, YARS1, ZBTB16, ZKSCAN1, ZNF174, ZNF45, ZSCAN12, ZSCAN31
Column: medi-97-e9713-s001.docx-1-Supplementary_Table_2_List_of_Protein_Markers_pg_1_of_5_2
Caption: Supplemental Digital Content

Genes (192): AICDA, AK9, AKT1, AKT2, ARNT, ARRB1, ARX, ASB1, ASCL1, ATP5F1B, ATXN3, AURKA, AURKB, AXIN1, BRAF, BRD2, BRD3, BRD8, BRDT, BRSK1, C1D, C1orf174, C1orf216, CBLC, CBX5, CCDC110, CCDC33, CFL1, CHEK1, CHEK2, CHI3L1, CSNK2A1, CSNK2A2, CST4, CSTB, DEK, DFFA, DGKA, DGUOK, ENTR1, FAM50B, FANCC, FANCG, FAP, FAS, FASTK, FASTKD1, FATE1, FBXO9, FEN1, FES, FGF1, FGF13, FGFR1, FGFR2, FH, FIP1L1, FKBP1B, FKBP3, FKBP5, FLCN, FLI1, FLT1, FMNL2, FMR1NB, FN3K, FOLH1, FOS, FOSL1, FOSL2, FOXA3, FOXI1, FOXN2, FOXR2, FOXS1, FRK, FSCN1, FTH1, GET3, IFT54, IHO1, KXD1, MIF, MITF, MKNK1, MKNK2, MLANA, MLF1, MLH1, MLKL, MLLT11, MLLT3, MLLT6, MLPH, MLX, MMP11, MMP14, MMP2, MMP24, MNAT1, MNDA, MOB3A, MORC1, MPP1, MPP3, MPZL2, MRPL45, MRPL55, MRPS26, MRPS30, MRTO4, MSC, MSH2, MSLN, MSN, MTCP1, MTERF1, MTMR2, MTO1, MUSK, MUTYH, MX1, MX2, MYBL2, NTPCR, PALS1, POMK, PRKCH, PSMA6, PTRH1, PTTG1IP, PYGO2, RAG1, RHOA, RHOB, RORC, RPA2, RPL30, RPS6KA6, RPS6KB1, RPS6KB2, SAGE1, SART3, SAV1, SDCCAG8, SDHB, SGK2, SGK3, SLC25A6, SLCO6A1, SMAD2, SOCS3, SOCS5, SPANXN4, SPARC, SS18L1, SSB, SSX7, STAM, STK26, STK32A, STK32B, STK33, SYCE1, SYCP1, TAGLN, TAOK3, TDRD1, TDRD3, TFG, TGIF2, TLK2, TNFAIP6, TP53, TPI1, TRIM32, TSSK2, TWF2, UBE2I, UTP14A, VEGFD, VPS4A, XAGE2, ZBTB16, ZBTB32, ZKSCAN1, ZMYND11, ZNF174, ZNF274, ZNF394, ZNF45, ZSCAN31
Column: medi-97-e9713-s001.docx-1-Supplementary_Table_2_List_of_Protein_Markers_pg_1_of_5_3
Caption: Supplemental Digital Content

Genes (207): AHSG, AK9, AKT1, ARMC3, ARNT, ARRB1, ARX, ASB1, ASCL1, ATIC, ATP5F1B, ATXN3, AURKA, AURKB, AXIN1, BPI, BRAF, BRD2, BRD3, BRD8, BRDT, C1D, C1orf174, C1orf216, CAMKV, CBFB, CBLC, CBX5, CCDC110, CCDC33, CEP55, CFL1, CHEK1, CHEK2, CSNK1G2, CSNK2A1, CSNK2A2, CST4, CWC27, DEDD, DEK, DFFA, DGKA, DNMT3L, ENTR1, FTH1, FTHL17, FTSJ3, FUS, FYN, FZD1, G6PD, GADD45G, GAGE1, GAGE2C, GALK1, GAPDH, GAS2, GAS7, GATA1, GATA3, GATAD2A, GCLC, GDF15, GEM, GFAP, GGPS1, GIPC1, GK, GK2, GLRX3, GLS2, GMEB1, GMEB2, GMPS, GNA15, GNAI2, GNAI3, GNAO1, GNAZ, GNB1, GNB3, GNG11, GNG2, GNG3, GNG4, GNGT2, GOT1, GP2, GPA33, IFT54, KAT7, KXD1, MCMBP, MLANA, MRTO4, MSH2, MYC, MYCBP, MYCBPAP, MYCL, MYCN, MYD88, MYF6, MYNN, MYOG, MYOZ2, NAB1, NAE1, NAGK, NAP1L1, NAP1L3, NAP1L4, NCK1, NCOA4, NCOA5, NDE1, NDRG1, NDRG2, NDUFAB1, NDUFV3, NEDD9, NEK11, NEK3, NEK7, NEUROD1, NEUROD4, NF2, NFATC4, NFE2, NFE2L2, NFIA, NFIB, NFIL3, NFKBIA, NFX1, NFYA, NFYB, NHLH1, NICN1, NKX2-5, POLR1H, POMK, PRKCB, PRKCH, PRKD2, PSIP1, PSMA6, PTRH1, RAG1, RGS5, RHOA, RHOB, ROPN1, RORC, RPA2, RPS6KA6, RPS6KB1, SAGE1, SART3, SDCCAG8, SGK1, SGK2, SLA2, SLC25A6, SLCO6A1, SOCS2, SOCS3, SPANXN2, SPANXN4, SPART, SRPX2, SS18L1, SSX5, SSX7, STK3, STK32A, STK33, SUPT4H1, SYCE1, TAF9, TAGLN, TCL1A, TDRD1, TFEC, TFG, TGIF2, TLK2, TNFAIP6, TP53, TPI1, TRIM32, TSSK2, TWF2, UBE2I, UTP14A, VPS4A, XAGE2, ZBTB16, ZBTB32, ZKSCAN1, ZMYND11, ZNF174, ZNF274, ZNF394, ZNF45, ZSCAN31
Column: medi-97-e9713-s001.docx-1-Supplementary_Table_2_List_of_Protein_Markers_pg_1_of_5_4
Caption: Supplemental Digital Content

Genes (206): AGR2, AK9, AKT1, ARL1, ARMC3, ARNT, ARRB1, ARX, ASB1, ATG7, ATIC, ATP5F1B, ATXN3, AURKA, AURKB, BOP1, BPI, BRAF, BRD2, BRD3, BRD8, BUD31, C1D, C1orf174, CAMKK2, CAMKV, CBFA2T3, CBFB, CBLC, CBX5, CCDC110, CCN6, CEBPG, CEP55, CFL1, CHEK1, CSNK1G1, CSNK1G2, CSNK2A1, CSNK2A2, CWC27, DDX55, DEDD, DEK, DFFA, DNMT3L, ENTR1, FTH1, FTHL17, FTSJ3, FUS, FYN, FZD1, G6PD, GADD45G, GAGE1, GAGE2C, GALK1, GAPDH, GAS2, GAS7, GATA1, GATA3, GATAD2A, GCLC, GDF15, GEM, GFAP, GGPS1, GIPC1, GK, GK2, GLRX3, GLS2, GMEB1, GMEB2, GMPS, GNA15, GNAI2, GNAI3, GNAO1, GNAZ, GNB1, GNB3, GNG11, GNG2, GNG3, GNG4, GNGT2, GOT1, GP2, GPA33, IFT54, KAT7, KXD1, MCMBP, MLANA, MRTO4, MSH2, MYC, MYCBP, MYCBPAP, MYCL, MYCN, MYD88, MYF6, MYNN, MYOG, MYOZ2, NAB1, NAE1, NAGK, NAP1L1, NAP1L3, NAP1L4, NCK1, NCOA4, NCOA5, NDE1, NDRG1, NDRG2, NDUFAB1, NDUFV3, NEDD9, NEK11, NEK3, NEK7, NEUROD1, NEUROD4, NF2, NFATC4, NFE2, NFE2L2, NFIA, NFIB, NFIL3, NFKBIA, NFX1, NFYA, NFYB, NHLH1, NICN1, NKX2-5, POLR1H, POMK, PRKCB, PRKD2, PSIP1, PTPN6, PTRH1, RAF1, RAG1, RGS5, RHOA, ROPN1, RORC, RPS6KA5, RPS6KA6, RPS6KB1, S100P, SAGE1, SART3, SDCCAG8, SGK1, SGK2, SLA2, SLC25A6, SLCO6A1, SOCS2, SOCS3, SPANXN2, SPANXN4, SPART, SRPX2, SS18L1, SSX5, SSX7, STK3, STK32A, STK33, SUPT4H1, SYCE1, TAF9, TAGLN, TCL1A, TDRD1, TFEC, TFG, TGIF2, TLK2, TP53, TSGA10, TUBA4A, TYRO3, UQCRC1, UTP14A, VGLL1, VPS4A, XAGE2, YTHDF2, ZBTB16, ZBTB32, ZMYND11, ZNF274, ZNF394, ZSCAN18
Column: medi-97-e9713-s001.docx-1-Supplementary_Table_2_List_of_Protein_Markers_pg_1_of_5_5
Caption: Supplemental Digital Content

Genes (206): AFP, ARIH2, ARL1, ARMC3, ARNT, ARRB1, ARX, ATG12, ATG7, ATIC, ATP5F1B, ATXN3, AURKA, BOLA3, BOP1, BPI, BRAF, BRD2, BRD3, BUB1B, BUD31, C1D, CAMKK1, CAMKK2, CAMKV, CASS4, CBFA2T3, CBFB, CBLC, CBX5, CCN6, CEACAM8, CEBPG, CEP55, CFL1, CSNK1D, CSNK1G1, CSNK1G2, CSNK2A1, CWC27, DDX53, DDX55, DEDD, DEK, DNMT3L, ENTR1, FTH1, FTHL17, FTSJ3, FUS, FYN, FZD1, G6PD, GADD45G, GAGE1, GAGE2C, GALK1, GAPDH, GAS2, GAS7, GATA1, GATA3, GATAD2A, GCLC, GDF15, GEM, GFAP, GGPS1, GIPC1, GK, GK2, GLRX3, GLS2, GMEB1, GMEB2, GMPS, GNA15, GNAI2, GNAI3, GNAO1, GNAZ, GNB1, GNB3, GNG11, GNG2, GNG3, GNG4, GNGT2, GOT1, GP2, GPA33, IFT54, KAT7, KXD1, MCMBP, METTL3, MLANA, MRTO4, MYC, MYCBP, MYCBPAP, MYCL, MYCN, MYD88, MYF6, MYNN, MYOG, MYOZ2, NAB1, NAE1, NAGK, NAP1L1, NAP1L3, NAP1L4, NCK1, NCOA4, NCOA5, NDE1, NDRG1, NDRG2, NDUFAB1, NDUFV3, NEDD9, NEK11, NEK3, NEK7, NEUROD1, NEUROD4, NF2, NFATC4, NFE2, NFE2L2, NFIA, NFIB, NFIL3, NFKBIA, NFX1, NFYA, NFYB, NHLH1, NICN1, NKX2-5, POLR1H, POMK, PRKAR1A, PRKCB, PRKD2, PSG11, PSIP1, PTPN6, RAF1, RGS5, RHOA, RNGTT, ROPN1, RORC, RPS6KA5, RPS6KA6, S100P, SAGE1, SGK1, SLA, SLA2, SLC25A6, SNX6, SOCS2, SPANXN1, SPANXN2, SPART, SRPK2, SRPX2, SRSF5, SSX4B, SSX5, STK25, STK3, SUMO2, SUPT4H1, TAF7L, TAF9, TCF4, TCL1A, TFEB, TFEC, TGIF2, TIMP3, TLK2, TNFRSF11B, TP53, TPM3, TRMT10C, TSGA10, TUBA4A, TYRO3, UQCRC1, VGLL1, YTHDF2, ZBTB32, ZKSCAN4, ZMYND11, ZNF19, ZNF274, ZNF346, ZNF394, ZNF593, ZSCAN18
Column: medi-97-e9713-s001.docx-1-Supplementary_Table_2_List_of_Protein_Markers_pg_1_of_5_6
Caption: Supplemental Digital Content

Genes (206): AFF4, ARHGDIG, ARIH2, ARL1, ARMC3, ARNT, ARRB1, ATG12, ATG7, ATIC, ATP5F1B, ATXN3, BMX, BOLA3, BOP1, BPI, BRAF, BRD2, BUB1, BUB1B, BUD31, CAMK4, CAMKK1, CAMKK2, CAMKV, CASP9, CASS4, CBFA2T3, CBFB, CBLC, CCN6, CEACAM7, CEACAM8, CEBPG, CEP55, CITED1, CSK, CSNK1D, CSNK1G1, CSNK1G2, CWC27, DDX5, DDX53, DDX55, DEDD, ENTR1, FTH1, FTHL17, FTSJ3, FUS, FYN, FZD1, G6PD, GADD45G, GAGE1, GAGE2C, GALK1, GAPDH, GAS2, GAS7, GATA1, GATA3, GATAD2A, GCLC, GDF15, GEM, GFAP, GGPS1, GIPC1, GK, GK2, GLRX3, GLS2, GMEB1, GMEB2, GMPS, GNA15, GNAI2, GNAI3, GNAO1, GNAZ, GNB1, GNB3, GNG11, GNG2, GNG3, GNG4, GNGT2, GOT1, GP2, GPA33, IFT54, KAT7, KXD1, MCMBP, MED22, METTL3, MRTO4, MYC, MYCBP, MYCBPAP, MYCL, MYCN, MYD88, MYF6, MYNN, MYOG, MYOZ2, NAB1, NAE1, NAGK, NAP1L1, NAP1L3, NAP1L4, NCK1, NCOA4, NCOA5, NDE1, NDRG1, NDRG2, NDUFAB1, NDUFV3, NEDD9, NEK11, NEK3, NEK7, NEUROD1, NEUROD4, NF2, NFATC4, NFE2, NFE2L2, NFIA, NFIB, NFIL3, NFKBIA, NFX1, NFYA, NFYB, NHLH1, NICN1, NKX2-5, POMK, PRKAR1A, PSG11, PTPN4, PTPN6, RAD51D, RAF1, RGS5, RNGTT, ROPN1, RPS6KA4, RPS6KA5, RPS6KA6, S100A9, S100P, SAGE1, SGK1, SH3GL1, SLA, SLA2, SLC25A6, SNX6, SOCS2, SPANXN1, SPANXN2, SPART, SRPK2, SRPX2, SRSF5, SSX4B, SSX5, STK25, STK3, SUMO2, SUPT4H1, TAF7L, TAF9, TCF4, TCL1A, TFEB, TFEC, TGIF2, TIMP3, TLK2, TNFRSF11B, TP53, TPM3, TRMT10C, TSGA10, TUBA4A, TYRO3, UQCRC1, VGLL1, YARS1, YTHDF2, ZBTB32, ZKSCAN4, ZMYND11, ZNF19, ZNF274, ZNF346, ZNF394, ZNF593, ZSCAN18
Column: medi-97-e9713-s001.docx-1-Supplementary_Table_2_List_of_Protein_Markers_pg_1_of_5_7
Caption: Supplemental Digital Content

Genes (203): ADSL, ARHGDIB, ARHGDIG, ARIH2, ARL1, ARMC3, ARNT, ATG12, ATG7, ATIC, ATP5F1B, BMPR2, BMX, BOLA3, BOP1, BPI, BRAF, BTRC, BUB1, BUB1B, BUD31, CAMK2G, CAMK4, CAMKK1, CAMKK2, CAMKV, CASP7, CASP9, CASS4, CBFA2T3, CBFB, CCN6, CEACAM1, CEACAM7, CEACAM8, CEBPG, CITED1, CSAG2, CSK, CSNK1D, CSNK1G1, CWC27, DDX43, DDX5, DDX53, DDX55, FTH1, FTHL17, FTSJ3, FUS, FYN, FZD1, G6PD, GADD45G, GAGE1, GAGE2C, GALK1, GAPDH, GAS2, GAS7, GATA1, GATA3, GATAD2A, GCLC, GDF15, GEM, GFAP, GGPS1, GIPC1, GK, GK2, GLRX3, GLS2, GMEB1, GMEB2, GMPS, GNA15, GNAI2, GNAI3, GNAO1, GNAZ, GNB1, GNB3, GNG11, GNG2, GNG3, GNG4, GNGT2, GOT1, GP2, GPA33, KAT7, MCMBP, MED22, METTL3, MRTO4, MYC, MYCBP, MYCBPAP, MYCL, MYCN, MYD88, MYF6, MYNN, MYOG, MYOZ2, NAB1, NAE1, NAGK, NAP1L1, NAP1L3, NAP1L4, NCK1, NCOA4, NCOA5, NDE1, NDRG1, NDRG2, NDUFAB1, NDUFV3, NEDD9, NEK11, NEK3, NEK7, NEUROD1, NEUROD4, NF2, NFATC4, NFE2, NFE2L2, NFIA, NFIB, NFIL3, NFKBIA, NFX1, NFYA, NFYB, NHLH1, NICN1, NKX2-5, PRKAG3, PRKAR1A, PSG1, PSG11, PTK6, PTPN4, RAD51D, RFX3, RGS5, RNF7, RNGTT, ROPN1, RPS6KA4, RPS6KA5, S100A9, S100P, SFN, SGK1, SH3GL1, SKAP1, SLA, SLA2, SNCA, SNX6, SPAG9, SPANXN1, SPART, SRPK1, SRPK2, SRSF5, SSX4, SSX4B, STK24, STK25, SUFU, SUMO2, TAF6L, TAF7L, TCF21, TCF4, TFE3, TFEB, TIMP3, TNFRSF11B, TPM3, TRIP11, TRMT10C, TSSK6, TXN2, UBE2V1, UQCRC1, VAV1, VGLL1, VPS72, XBP1, YARS1, YTHDF2, ZKSCAN4, ZNF19, ZNF346, ZNF593, ZNF70, ZSCAN18
Column: medi-97-e9713-s001.docx-1-Supplementary_Table_2_List_of_Protein_Markers_pg_1_of_5_8
Caption: Supplemental Digital Content

Genes (204): ARHGDIA, ARHGDIB, ARHGDIG, ARIH2, ARL1, ARMC3, ATG12, ATG7, ATIC, BMPR1B, BMPR2, BMX, BOLA3, BOP1, BPI, BTG3, BTRC, BUB1, BUB1B, BUD31, CAMK2D, CAMK2G, CAMK4, CAMKK1, CAMKK2, CASP6, CASP7, CASP9, CASS4, CBFA2T3, CDK14, CDO1, CEACAM1, CEACAM7, CEACAM8, CIMAP1A, CITED1, CSAG1, CSAG2, CSK, CSNK1D, CWC27, DDX43, DDX5, DDX53, GPAT2, GPATCH2, GPC3, GPHN, GPX1, GRAP2, GRB10, GRB2, GRB7, GRK3, GRK5, GRK6, GRM3, GSK3B, GSTT1, GTF2A2, GTF2B, GTF2E2, GTF2F1, GTF2F2, GTF2H1, GTF2H2C_2, GTPBP1, GUK1, H1-2, H4C9, HAGH, HAGHL, HAND1, HBG1, HCFC2, HCLS1, HDAC1, HDAC3, HDAC4, HES6, HEXIM1, HEYL, HIF1A, HIF3A, HINFP, HIPK1, HIPK4, HK2, HLX, HMGN5, MACROH2A1, MED21, MED22, METTL3, NLK, NLRP2, NLRP4, NME4, NME5, NME6, NME7, NMRAL1, NOL4, NPM1, NPY5R, NR0B2, NR1D2, NR1H2, NR1I2, NR2C1, NR2C2, NR2E1, NR2E3, NR3C1, NR4A1, NR4A2, NR6A1, NRAS, NRBF2, NRBP2, NRF1, NRIP1, NRIP3, NSF, NUAK2, NUBP2, NUCB1, NUDT2, NUF2, NUP50, NXF2, NXF2B, OAS2, ODC1, ODF1, ODF2, PRKAG3, PRKAR1A, PSG1, PTK6, PTPN22, PTPN4, RAD51B, RAD51D, RFX3, RNF7, RNGTT, RPS6KA3, RPS6KA4, RPS6KA5, S100A8, S100A9, S100P, SFN, SGK1, SH3GL1, SKAP1, SLA, SLA2, SNCA, SNX6, SPAG9, SPANXN1, SRPK1, SRPK2, SRSF5, SSX4, SSX4B, STK24, STK25, SUFU, SUMO2, TAF6L, TAF7L, TCF21, TCF4, TFE3, TFEB, THRA, TIMP3, TMEFF1, TNFRSF11B, TP63, TPM3, TRAF5, TRIP11, TRMT10C, TSSK6, TXN2, UBE2V1, VAV1, VPS72, XBP1, YARS1, ZC4H2, ZKSCAN4, ZNF136, ZNF19, ZNF277, ZNF346, ZNF41, ZNF593, ZNF70
Column: medi-97-e9713-s001.docx-1-Supplementary_Table_2_List_of_Protein_Markers_pg_1_of_5_9
Caption: Supplemental Digital Content

Genes (202): AREG, ARHGDIA, ARHGDIB, ARHGDIG, ARIH2, ARL1, ATG12, ATG7, BMPR1A, BMPR1B, BMPR2, BMX, BOLA3, BOP1, BTG1, BTG3, BTRC, BUB1, BUB1B, CAMK2B, CAMK2D, CAMK2G, CAMK4, CAMKK1, CASP4, CASP6, CASP7, CASP9, CASS4, CDK10, CDK14, CDKN2D, CDO1, CEACAM1, CEACAM7, CIMAP1A, CRYAB, CSAG1, CSAG2, CSK, DDX43, DDX5, GPAT2, GPATCH2, GPC3, GPHN, GPX1, GRAP2, GRB10, GRB2, GRB7, GRK2, GRK5, GRK6, GRM3, GSK3B, GSTT1, GTF2A2, GTF2B, GTF2E2, GTF2F1, GTF2F2, GTF2H1, GTF2H2C_2, GTPBP1, GUK1, H1-2, H4C9, HAGH, HAGHL, HAND1, HBG1, HCFC2, HCLS1, HDAC1, HDAC3, HDAC4, HES6, HEXIM1, HEYL, HIF1A, HIF3A, HINFP, HIPK1, HIPK4, HK2, HLX, HMGN5, MACROH2A1, MAGEB1, MED21, MED22, NLK, NLRP2, NLRP4, NME4, NME5, NME6, NME7, NMRAL1, NOL4, NPM1, NPY5R, NR0B2, NR1D2, NR1H2, NR1I2, NR2C1, NR2C2, NR2E1, NR2E3, NR3C1, NR4A1, NR4A2, NR6A1, NRAS, NRBF2, NRBP2, NRF1, NRIP1, NRIP3, NSF, NUAK2, NUBP2, NUCB1, NUDT2, NUF2, NUP50, NXF2, NXF2B, OAS2, ODC1, ODF1, ODF2, PDCL3, PRKACG, PRKAG3, PSCA, PSG1, PTK6, PTPN22, RAD51B, RFK, RFX3, RNF6, RNF7, RNGTT, RPS6KA3, RPS6KA4, S100A8, S100A9, SDCCAG8, SET, SFN, SH3GL1, SIX1, SKAP1, SLA, SMN2, SNCA, SPAG4, SPAG9, SRP19, SRPK1, SRSF5, SSX3, SSX4, STK17B, STK24, SUCLA2, SUFU, TAF5L, TAF6L, TCF12, TCF21, TFDP3, TFE3, THRA, TIMP3, TMEFF1, TNFRSF11B, TP63, TPM3, TRAF5, TRIP11, TRMT10C, TSSK6, TXN2, UBE2V1, USP10, VAV1, VPS72, XBP1, ZC4H2, ZKSCAN4, ZNF136, ZNF19, ZNF277, ZNF346, ZNF41, ZNF593, ZNF70
Column: medi-97-e9713-s001.docx-1-Supplementary_Table_2_List_of_Protein_Markers_pg_1_of_5_10
Caption: Supplemental Digital Content

Genes (198): ADD1, ARAF, AREG, ARHGDIA, ARHGDIB, ARHGDIG, ARIH2, ATG12, BMP7, BMPR1A, BMPR1B, BMPR2, BMX, BOLA3, BTF3, BTG1, BTG3, BTRC, BUB1, CAMK2A, CAMK2B, CAMK2D, CAMK2G, CAMK4, CASP3, CASP4, CASP6, CASP7, CASP9, CDH19, CDK10, CDK14, CDKN2C, CDKN2D, CDO1, CEACAM1, CIMAP1A, CRX, CRYAB, CSAG1, CSAG2, DDR1, DDX43, GPAT2, GPATCH2, GPC3, GPHN, GPX1, GRAP2, GRB10, GRB2, GRB7, GRK5, GRK6, GRM3, GSK3B, GSTT1, GTF2A2, GTF2B, GTF2E2, GTF2F1, GTF2F2, GTF2H1, GTF2H2C_2, GTPBP1, GUK1, H1-2, H4C9, HAGH, HAGHL, HAND1, HBG1, HCFC2, HCLS1, HDAC1, HDAC3, HDAC4, HES6, HEXIM1, HEYL, HIF1A, HIF3A, HINFP, HIPK1, HIPK4, HK2, HLX, HMGN5, MACROH2A1, MAGEB1, MED21, MED22, NLK, NLRP2, NLRP4, NME4, NME5, NME6, NME7, NMRAL1, NOL4, NPM1, NPY5R, NR0B2, NR1D2, NR1H2, NR1I2, NR2C1, NR2C2, NR2E1, NR2E3, NR3C1, NR4A1, NR4A2, NR6A1, NRAS, NRBF2, NRBP2, NRF1, NRIP1, NRIP3, NSF, NUAK2, NUBP2, NUCB1, NUDT2, NUF2, NUP50, NXF2, NXF2B, OAS2, ODC1, ODF1, ODF2, PDCL3, PRKACG, PSCA, PTPN20, PTPN22, RAD51, RAD51B, RBMS1, RFK, RFX3, RNF6, RNF7, RPS6KA2, RPS6KA3, RPS6KA4, S100A7, S100A8, S100A9, SDCCAG8, SET, SFN, SH3GL1, SIX1, SKAP1, SLA, SMN2, SNCA, SPAG4, SPAG9, SRP19, SRPK1, SRSF5, SSX3, SSX4, STK17B, STK24, SUCLA2, SUFU, TAF5L, TAF6L, TCF12, TCF21, TFDP3, TFE3, THRA, TMEFF1, TP63, TRAF5, TSPY2, TUBGCP3, TYRP1, USF2, USP10, VAV1, VIM, VPS72, WWOX, XBP1, YWHAG, ZC4H2, ZNF136, ZNF277, ZNF41, ZNF70
Column: medi-97-e9713-s001.docx-1-Supplementary_Table_2_List_of_Protein_Markers_pg_1_of_5_11
Caption: Supplemental Digital Content

Genes (198): AR, ARAF, AREG, ARHGDIA, ARHGDIB, ARHGDIG, BLZF1, BMP7, BMPR1A, BMPR1B, BMPR2, BMX, BRSK2, BTF3, BTG1, BTG3, BTRC, CAMK1G, CAMK2A, CAMK2B, CAMK2D, CAMK2G, CASP10, CASP3, CASP4, CASP6, CASP7, CDC42, CDH19, CDK10, CDK14, CDKN2B, CDKN2C, CDKN2D, CDO1, CIMAP1A, COQ8B, CROT, CRX, CRYAB, CSAG1, DDIT3, DDR1, ELOA, GPAT2, GPATCH2, GPC3, GPHN, GPX1, GRAP2, GRB10, GRB2, GRB7, GRK5, GRK6, GRM3, GSK3B, GSTT1, GTF2A2, GTF2B, GTF2E2, GTF2F1, GTF2F2, GTF2H1, GTF2H2C_2, GTPBP1, GUK1, H1-2, H4C9, HAGH, HAGHL, HAND1, HBG1, HCFC2, HCLS1, HDAC1, HDAC3, HDAC4, HES6, HEXIM1, HEYL, HIF1A, HIF3A, HINFP, HIPK1, HIPK4, HK2, HLX, HMGN5, MACROH2A1, MAGEB1, MAP2K1, MED21, NLK, NLRP2, NLRP4, NME4, NME5, NME6, NME7, NMRAL1, NOL4, NPM1, NPY5R, NR0B2, NR1D2, NR1H2, NR1I2, NR2C1, NR2C2, NR2E1, NR2E3, NR3C1, NR4A1, NR4A2, NR6A1, NRAS, NRBF2, NRBP2, NRF1, NRIP1, NRIP3, NSF, NUAK2, NUBP2, NUCB1, NUDT2, NUF2, NUP50, NXF2, NXF2B, OAS2, ODC1, ODF1, ODF2, PDCL3, PRKACB, PRKACG, PRSS54, PSCA, PTPN20, RAD51, RBMS1, REXO4, RFK, RFX3, RNF40, RNF6, RNF7, RPS6KA2, RPS6KA3, S100A7, S100A8, SDCCAG8, SERPINF2, SET, SFN, SIVA1, SIX1, SKAP1, SMN2, SPACA3, SPAG4, SRM, SRP19, SSX3, STK16, STK17B, SUB1, SUCLA2, TADA3, TAF5L, TCF12, TFDP2, TFDP3, TFRC, THRA, TK1, TMEFF1, TNK2, TP63, TPTE, TRAF5, TSPY2, TUBGCP3, TYRP1, USF2, USP10, VIM, WWOX, YWHAG, ZC4H2, ZMAT2, ZNF136, ZNF202, ZNF277, ZNF354A, ZNF41
Column: medi-97-e9713-s001.docx-1-Supplementary_Table_2_List_of_Protein_Markers_pg_1_of_5_12
Caption: Supplemental Digital Content

Genes (202): ADCK1, APPL1, AR, ARAF, AREG, ARHGDIA, ARHGDIB, BLK, BLZF1, BMP7, BMPR1A, BMPR1B, BMPR2, BRSK2, BTF3, BTG1, BTG3, CAMK1, CAMK1G, CAMK2A, CAMK2B, CAMK2D, CASP1, CASP10, CASP3, CASP4, CASP6, CBX5, CDC42, CDH19, CDK10, CDK14, CDK19, CDKN2A, CDKN2B, CDKN2C, CDKN2D, CIMAP1A, CRISP2, CROT, CRX, CRYAB, DDB2, DDIT3, DDR1, ELOA, GPAT2, GPATCH2, GPC3, GPHN, GPX1, GRAP2, GRB10, GRB2, GRB7, GRK5, GRK6, GRM3, GSK3B, GSTT1, GTF2A2, GTF2B, GTF2E2, GTF2F1, GTF2F2, GTF2H1, GTF2H2C_2, GTPBP1, GUK1, H1-2, H4C9, HAGH, HAGHL, HAND1, HBG1, HCFC2, HCLS1, HDAC1, HDAC3, HDAC4, HES6, HEXIM1, HEYL, HIF1A, HIF3A, HINFP, HIPK1, HIPK4, HK2, HLX, HMGN5, LIMS1, MACROH2A1, MAGEB1, MAP2K1, NLK, NLRP2, NLRP4, NME4, NME5, NME6, NME7, NME8, NMRAL1, NOL4, NPM1, NPY5R, NR0B2, NR1D2, NR1H2, NR1I2, NR2C1, NR2C2, NR2E1, NR2E3, NR3C1, NR4A1, NR4A2, NR6A1, NRAS, NRBF2, NRBP2, NRF1, NRIP1, NRIP3, NSF, NUAK2, NUBP2, NUCB1, NUDT2, NUF2, NUP50, NXF2, NXF2B, OAS2, ODC1, ODF1, ODF2, PAGE2B, PRKACB, PRSS54, PTPN2, PTPN20, RAD23B, RAD51, RBM7, RBMS1, REXO4, RFK, RNF40, RNF6, RPS6KA1, RPS6KA2, RPS6KA3, RUNX1T1, S100A6, S100A7, S100A8, SDCCAG8, SERPINF2, SET, SFN, SIVA1, SIX1, SKAP1, SMN2, SPACA3, SPAG4, SRM, SRP19, SSX3, STK16, STK17B, SUB1, SUCLA2, TADA3, TAF5L, TCF12, TFDP2, TFDP3, TFRC, THRA, TK1, TMEFF1, TNK2, TP63, TPTE, TRAF5, TSPY2, TUBGCP3, TYRP1, USF2, VIM, WWOX, YWHAG, ZC4H2, ZMAT2, ZNF136, ZNF202, ZNF277, ZNF354A, ZNF41
Column: medi-97-e9713-s001.docx-1-Supplementary_Table_2_List_of_Protein_Markers_pg_1_of_5_13
Caption: Supplemental Digital Content

Genes (197): ADAM29, APP, APPL1, AR, ARAF, AREG, ARHGDIA, BIRC7, BLK, BLZF1, BMP7, BMPR1A, BMPR1B, BRSK2, BTF3, BTG1, CALU, CAMK1, CAMK1G, CAMK2A, CAMK2B, CARHSP1, CASP1, CASP10, CASP3, CASP4, CBX5, CDC42, CDH19, CDK10, CDK11B, CDK16, CDK17, CDK18, CDK19, CDKN1A, CDKN2A, CDKN2B, CDKN2C, COMMD3, CREB5, CRISP2, CROT, CRX, DDB1, DDB2, DDIT3, DDR1, ELOA, HMG20B, HMGB2, HNF1B, HNRNPA2B1, HNRNPUL1, HOMER2, HOOK1, HOPX, HORMAD1, HOXA1, HOXA9, HOXB13, HOXB6, HOXB7, HOXC10, HOXC8, HPCAL1, HPRT1, HRAS, HRH1, HRH2, HSBP1, HSF1, HSFY1, HSP90AA1, HSP90AB1, HSPA1A, HSPA5, HSPB8, HSPB9, HSPD1, HSPE1, HTATIP2, HTR1D, HTR2B, HUS1, ID1, ID2, IDI1, IDO1, IFI16, IFI35, IFIT1, IFIT5, LIMS1, MAGEB1, MAP2K1, NME8, ODF4, OGG1, OIP5, OLIG3, OSBPL9, OTOA, OVOL1, OXSR1, P4HB, PABPC1, PACSIN3, PAGE1, PAGE2B, PAGE5, PAK2, PAK4, PAK5, PAK6, PANK3, PAPSS2, PASD1, PATZ1, PAX3, PAX5, PAX8, PBX1, PBX3, PC, PCBD1, PCBP2, PCGF2, PCK2, PDCD2L, PDCD5, PDCD6, PDCL3, PDE4A, PDGFB, PDGFRA, PDGFRB, POLR1H, PRKACA, PRKACB, PRSS50, PRSS54, PTGER3, PTPN2, RAD23B, RBM7, REXO4, RFK, RIDA, RNF38, RNF40, RNF6, RPL28, RPS6KA1, RPS6KA2, RUNX1T1, S100A6, S100A7, SDCCAG8, SERPINE2, SERPINF2, SET, SIK2, SIVA1, SIX1, SPA17, SPACA3, SQSTM1, SRM, SSX2, STK11, STK16, STYXL1, SUB1, TADA2A, TADA3, TCEAL1, TFDP1, TFDP2, TFRC, TK1, TNK2, TPTE, TSC22D1, TTF2, TXNRD1, UCHL3, USF2, VCL, VIM, WAS, WWOX, XYLB, YWHAG, ZMAT2, ZNF202, ZNF354A
Column: medi-97-e9713-s001.docx-1-Supplementary_Table_2_List_of_Protein_Markers_pg_1_of_5_14
Caption: Supplemental Digital Content

Genes (201): ADAM2, APOBEC3G, APP, APPL1, AR, ARAF, AREG, BIRC5, BIRC7, BLK, BLZF1, BMP7, BMPR1A, BRSK2, BTF3, CALR3, CALU, CAMK1, CAMK1G, CAMK2A, CARD9, CARHSP1, CASP1, CASP10, CASP3, CBX5, CDC25C, CDC42, CDH19, CDK11B, CDK16, CDK17, CDK18, CDK19, CDK9, CDKN1A, CDKN2A, CDKN2B, CERT1, COMMD3, CREB1, CREB5, CRISP2, CROT, DCT, DDB1, DDB2, DDIT3, ELOA, FOSL2, HMG20B, HMGB2, HNF1B, HNRNPA2B1, HNRNPUL1, HOMER2, HOOK1, HOPX, HORMAD1, HOXA1, HOXA9, HOXB13, HOXB6, HOXB7, HOXC10, HOXC8, HPCAL1, HPRT1, HRAS, HRH1, HRH2, HSBP1, HSF1, HSFY1, HSP90AA1, HSP90AB1, HSPA1A, HSPA5, HSPB8, HSPB9, HSPD1, HSPE1, HTATIP2, HTR1D, HTR2B, HUS1, ID1, ID2, IDI1, IDO1, IFI16, IFI35, IFIT1, IFIT5, LIMS1, MAP2K1, NME8, ODF4, OGG1, OIP5, OLIG3, OSBPL9, OTOA, OVOL1, OXSR1, P4HB, PABPC1, PACSIN3, PAGE1, PAGE2B, PAGE5, PAK2, PAK4, PAK5, PAK6, PANK3, PAPSS2, PASD1, PATZ1, PAX3, PAX5, PAX8, PBX1, PBX3, PC, PCBD1, PCBP2, PCGF2, PCK2, PDCD2L, PDCD5, PDCD6, PDCL3, PDE4A, PDGFB, PDGFRA, PDGFRB, POLR1H, PRKACA, PRSS50, PTGER3, PTPN11, PTPN2, RAD23A, RAD23B, RBM6, RBM7, REXO4, RIDA, RNF38, RNF40, RPL28, RPS27A, RPS6KA1, RPS6KA2, RUNX1T1, RXRB, S100A6, S100A7, SERPINE2, SERPINF2, SET, SIK2, SIVA1, SIX1, SPA17, SPACA3, SQSTM1, SRM, SSX2, STK11, STK16, STYXL1, SUB1, TADA2A, TADA3, TCEAL1, TFDP1, TFDP2, TFRC, THUMPD1, TK1, TMEM108, TNK2, TPBG, TPTE, TRAIP, TSC22D1, TTF2, TXNRD1, UCHL3, VCL, WAS, XYLB, ZHX2, ZMAT2, ZNF169, ZNF202, ZNF3, ZNF354A, ZNF449
Column: medi-97-e9713-s001.docx-1-Supplementary_Table_2_List_of_Protein_Markers_pg_1_of_5_15
Caption: Supplemental Digital Content

Genes (203): ACVR2A, API5, APOBEC3G, APP, APPL1, AR, ARAF, BIRC3, BIRC5, BIRC7, BLK, BLZF1, BMP7, BRSK2, CALR, CALR3, CALU, CAMK1, CAMK1G, CARD8, CARD9, CARHSP1, CASP1, CASP10, CDC25A, CDC25C, CDC42, CDK11B, CDK16, CDK17, CDK18, CDK19, CDK8, CDK9, CDKN1A, CDKN2A, CERT1, CNRIP1, COMMD3, CRADD, CREB1, CREB5, CRISP2, DCLK2, DCT, DDB1, DDB2, FOSL2, GLRX3, HMG20B, HMGB2, HNF1B, HNRNPA2B1, HNRNPUL1, HOMER2, HOOK1, HOPX, HORMAD1, HOXA1, HOXA9, HOXB13, HOXB6, HOXB7, HOXC10, HOXC8, HPCAL1, HPRT1, HRAS, HRH1, HRH2, HSBP1, HSF1, HSFY1, HSP90AA1, HSP90AB1, HSPA1A, HSPA5, HSPB8, HSPB9, HSPD1, HSPE1, HTATIP2, HTR1D, HTR2B, HUS1, ID1, ID2, IDI1, IDO1, IFI16, IFI35, IFIT1, IFIT5, LIMS1, NELFE, NHLH1, ODF4, OGG1, OIP5, OLIG3, OSBPL9, OTOA, OVOL1, OXSR1, P4HB, PABPC1, PACSIN3, PAGE1, PAGE2B, PAGE5, PAK2, PAK4, PAK5, PAK6, PANK3, PAPSS2, PASD1, PATZ1, PAX3, PAX5, PAX8, PBX1, PBX3, PC, PCBD1, PCBP2, PCGF2, PCK2, PDCD2L, PDCD5, PDCD6, PDCL3, PDE4A, PDGFB, PDGFRA, PDGFRB, POLR1H, PRKAA2, PRKACA, PRPS2, PRSS50, PTGDR, PTGER3, PTPN11, RAD23A, RBM6, REXO4, RIDA, RNASEL, RNF38, RNF40, RPL27A, RPL28, RPS27A, RPS6KA1, RTF2, RUNX1T1, RXRB, S100A6, SERPINB5, SERPINE2, SERPINF2, SIAH1, SIK2, SIVA1, SP2, SPA17, SPO11, SQSTM1, SSX2, STK10, STK11, STYX, STYXL1, TACSTD2, TADA2A, TCEA2, TCEAL1, TFCP2L1, TFDP1, TFRC, THUMPD1, TK1, TMEM108, TNK2, TPBG, TPTE, TRAIP, TSC22D1, TTF2, TWF2, TXNRD1, UCHL3, VCL, WAS, XYLB, ZHX2, ZMAT2, ZNF169, ZNF202, ZNF3, ZNF354A, ZNF449
Column: medi-97-e9713-s001.docx-1-Supplementary_Table_2_List_of_Protein_Markers_pg_1_of_5_16
Caption: Supplemental Digital Content

Genes (200): ACVR1C, APEX1, API5, APOBEC3G, APP, APPL1, AR, BIRC2, BIRC3, BIRC5, BIRC7, BLK, BLZF1, CALML4, CALR, CALR3, CALU, CAMK1, CAPG, CARD8, CARD9, CARHSP1, CASP1, CDC20, CDC25A, CDC25C, CDK11B, CDK16, CDK17, CDK18, CDK19, CDK7, CDK8, CDK9, CDKN1A, CERT1, CNOT8, CNRIP1, COMMD3, CPXCR1, CRADD, CREB1, CREB5, DCLK1, DCLK2, DCT, DDB1, FOSL2, GLRX3, HMG20B, HMGB2, HNF1B, HNRNPA2B1, HNRNPUL1, HOMER2, HOOK1, HOPX, HORMAD1, HOXA1, HOXA9, HOXB13, HOXB6, HOXB7, HOXC10, HOXC8, HPCAL1, HPRT1, HRAS, HRH1, HRH2, HSBP1, HSF1, HSFY1, HSP90AA1, HSP90AB1, HSPA1A, HSPA5, HSPB8, HSPB9, HSPD1, HSPE1, HTATIP2, HTR1D, HTR2B, HUS1, ID1, ID2, IDI1, IDO1, IFI16, IFI35, IFIT1, IFIT5, LIMS1, NELFE, NHLH1, ODF4, OGG1, OIP5, OLIG3, OSBPL9, OTOA, OVOL1, OXSR1, P4HB, PABPC1, PACSIN3, PAGE1, PAGE2B, PAGE5, PAK2, PAK4, PAK5, PAK6, PANK3, PAPSS2, PASD1, PATZ1, PAX3, PAX5, PAX8, PBX1, PBX3, PC, PCBD1, PCBP2, PCGF2, PCK2, PDCD2L, PDCD5, PDCD6, PDCL3, PDE4A, PDGFB, PDGFRA, PDGFRB, POLR1H, PRKAA2, PRPS2, PTGDR, PTPN1, PTPN11, RAD21, RAD23A, RBM46, RBM6, RIDA, RNASEL, RNF38, RPL27A, RPL28, RPS2, RPS27A, RPS6KA1, RTF2, RUNX1T1, RUVBL1, RXRB, S100A6, SERPINB5, SERPINE2, SERPINF2, SIAH1, SIK2, SIVA1, SP2, SPA17, SPO11, SQSTM1, SSX2, STK10, STK11, STYX, STYXL1, TACSTD2, TADA2A, TCEA2, TCEAL1, TFCP2L1, TFDP1, THUMPD1, TMEM108, TPBG, TRAIP, TRIB3, TSSK1B, TWF1, TWF2, UBA3, USP10, VCL, VPS45, WAS, XAGE1B, XYLB, ZAP70, ZHX2, ZNF169, ZNF3, ZNF449
Column: medi-97-e9713-s001.docx-1-Supplementary_Table_2_List_of_Protein_Markers_pg_1_of_5_17
Caption: Supplemental Digital Content

Paper: PMC5805423 (part 1 of 2)
